Gene lists read by software from the paper's tables and supplementary files (Rummagene). Names were converted to human gene symbols, whatever the organism studied; row order is not kept.

Genes (16): MCCC1 SNCA GCH1 DDRGK1 RIT2 VPS13C FGF20 STK39 MAPT INPP5F CCDC62 HLA-DQB1 GPNMB SIPA1L2 BST1 LRRK2
Column: supp_2.4.e90_tables_e1-e4-2.docx-0-LOCUS; supp_2.4.e90_tables_e1-e4-2.docx-1-LOCUS; supp_2.4.e90_tables_e1-e4-2.docx-2-LOCUS
Caption: Data Supplement

Paper: PMC4962525
